Paper: PMC8445728
Gene lists read by software from the paper's tables and supplementary files (Rummagene). Names were converted to human gene symbols, whatever the organism studied; row order is not kept.

Column: OMCL2021-2230195.nxml--Gene
Caption: and select 15 core targets according to the degree value from high to low (**Table 3**)  Core antidepressant targets of Puerariae Radix and their topological characteristicsAKT1FOSCASP3JUNVEGFASTAT3PTGS2MAPK14ESR1SIRT1HSP90AA1ACHESOD1HIF1AAR
Genes (64): ACHE, ADRA1B, ADRA1D, ADRB2, AGTR1, AKR1B1, AKT1, AR, BAX, BCL2, CASP3, CASP9, CD40LG, CHRM1, CHRM2, CHRM3, CHRM4, CHRNA2, CYP19A1, DPP4, DRD1, ESR1, ESR2, F2R, FAS, FOS, GABRA1, GPT, GRIA2, GSK3B, GSTP1, HIF1A, HSP90AA1, HTR2A, HTR3A, IFNA1, IFNB1, IL4, JUN, KCNH2, LEPR, MAOB, MAP2, MAPK14, NCOA1, NCOA2, NFKBIA, NOS2, OPRM1, PDE3A, PGP, PLAT, PON1, PTGS2, SCN5A, SELP, SIRT1, SLC6A3, SLC6A4, SOD1, STAT3, TGFB1, VCAM1, VEGFA

Column: OMCL2021-2230195.nxml--Core_gene
Genes (15): ACHE, AKT1, AR, CASP3, ESR1, FOS, HIF1A, HSP90AA1, JUN, MAPK14, PTGS2, SIRT1, SOD1, STAT3, VEGFA
